Gene lists read by software from the paper's tables and supplementary files (Rummagene). Names were converted to human gene symbols, whatever the organism studied; row order is not kept.

Genes (33): CTSS, RAB27A, CTSL, CTSD, TAP1, PSME1, CD68, RAB32, RAB10, UNC93B1, CTSH, RAB6A, ARL8B, TAP2, HLA-DRB1, RAB8B, B2M, LGMN, HLA-A, PDIA3, RFTN1, CTSV, HLA-C, CTSE, TAPBPL, SAR1B, EXT1, HLA-E, DNM2, ERAP1, CALR, PSMB8, PYCARD
Column: 41392_2026_2925_MOESM1_ESM.docx-4-Gene_name

Genes (66): TUBB3, TLR4, CLDN18, F2R, ARF1, GAPDH, ACTR2, ARPC5, PYCARD, NCK2, MYO1A, CLDN7, BAIAP2L1, FOS, EZR, MYO1E, CASP8, SEC24D, TAB3, ACTB, IL18, SEC24A, CTTN, ARPC4, RAB1A, TNFRSF1A, ACTG1, MYO6, CASP3, MYO1D, JUN, CASP4, CYTH1, ARPC1B, ACTR3, WASF2, PAK1, TUBB4B, RHOA, TUBB2A, RAC1, TUBB6, ARF6, TRADD, MYH14, TNFRSF10A, WIPF1, CASP1, MYO1C, ARPC3, CYCS, CLDN1, ARPC2, CASP7, MAPK3, CLDN23, TMBIM6, MYD88, IRAK4, TUBA1C, F2, RELA, CLDN4, MAPK13, NFKBIA, SEC24C
Column: 41392_2026_2925_MOESM1_ESM.docx-5-Gene_name

Genes (34): ME3, APOA1, GK, ACSL5, ACAA1, UBC, DBI, CPT1A, ACSL3, PPARD, PPARA, PCK1, HMGCS2, SCD, FABP6, PDPK1, ACOX1, MMP1, SCP2, PLTP, PLIN2, APOC3, NR1H3, FABP2, SLC27A2, ACSL1, CYP27A1, ILK, HMGCS1, ME1, FABP1, PCK2, FABP3, RXRA
Column: 41392_2026_2925_MOESM1_ESM.docx-6-Gene_name

Genes (74): ARF6, ARPC5, CASP8, MAPK13, ARL8A, PLEKHM1, TUBB3, NFKBIA, CASP7, TAB3, CASP1, RHOG, SNX33, ARPC4, SNX9, RIPK3, MAP2K3, RRAS, CYCS, PKN1, CYTH1, TUBB6, RAB5C, TNFRSF10A, MAPK3, TUBB2A, CASP4, HSP90B1, ANXA2, KIF5B, S100A10, TLR4, ACTR2, RHOA, RILP, FLNB, IRAK4, ARPC1B, ARL8B, KLC4, RAC1, AHNAK2, MYD88, GAPDH, JUN, TUBA1C, PODXL, AHNAK, RELA, DCTN2, FOS, TNFRSF1A, ACTR3, DNM2, MYO6, GSDMD, DYNC1H1, IL18, RAB7A, MAP2K2, ARPC3, RALA, CASP3, TRADD, ARPC2, MLKL, ACTB, TUBB4B, MYL12A, MYL12B, PYCARD, PAK1, ACTG1, ARF1
Column: 41392_2026_2925_MOESM1_ESM.docx-7-Gene_name

Genes (44): DNAJC3, FBXO2, HSPA1A, BCAP31, HERPUD1, LMAN2, ATF4, SEC24D, HSPA5, TRAM1, SEC23A, PDIA6, CAPN1, SEC24C, P4HB, CALR, PPP1R15A, EDEM3, ERO1A, SAR1B, SEC24A, XBP1, RRBP1, PDIA4, PDIA3, SEC61A1, DNAJC1, RPN1, UBE2J1, DNAJB1, CAPN2, SEC31A, HSP90B1, DDIT3, MAN1A1, SEC13, CKAP4, UBXN6, CANX, EDEM2, HYOU1, MAP3K5, RAD23B, FBXO6
Column: 41392_2026_2925_MOESM1_ESM.docx-8-Gene_name

Paper: PMC13620129
